Paper: PMC13810720
Gene lists read by software from the paper's tables and supplementary files (Rummagene). Names were converted to human gene symbols, whatever the organism studied; row order is not kept.

Column: 13148_2026_2235_MOESM1_ESM.docx-1-Gene; 13148_2026_2235_MOESM2_ESM.xlsx-Table_S2-Gene
Genes (12): ADHFE1, COXFA4, DNAJC30, EARS2, EXOG, LETM2, MRPL48, NIF3L1, NUDT13, POLG, PTRH1, SLC25A37

Column: 13148_2026_2235_MOESM1_ESM.docx-2-Gene; 13148_2026_2235_MOESM2_ESM.xlsx-Table_S3-Gene
Genes (40): ABAT, AIFM3, ATP5IF1, ATP5PO, COMT, COX6B1, CYCS, DMGDH, DTYMK, EPHX2, FECH, FPGS, FXN, GPX4, GUK1, HSDL2, LETM2, MRPS6, NDUFAF4, NDUFB10, NDUFB9, NDUFS7, OPA1, PANK2, PDE2A, PDHA1, PRKN, PRODH, RCC1L, SDHA, SDHB, SDHC, SLC25A5, SMIM20, SNAP29, SOD1, SOD2, SQOR, TFB1M, TRMT2B
